Paper: PMC10842962
Gene lists read by software from the paper's tables and supplementary files (Rummagene). Names were converted to human gene symbols, whatever the organism studied; row order is not kept.

Column: v319.xml-Table_3-GeneSymbol
Genes (14): ACTB, ALB, ANXA1, ANXA2, BSG, CD81, ENO1, FLNA, FN1, ITGB1, MFGE8, THBS1, TUBA1A, YWHAZ

Column: v319.xml-Table_4-GeneSymbol
Genes (18): ARF4, CALU, CANX, CLIC4, COQ6, HDAC7, HIVEP2, HLA-A, HSPA5, KRT7, KRT9, LRP1, NUAK1, PKLR, RCN3, RPL27A, TTN, TUBB6

Column: v319.xml-Table_5-Symbol
Genes (15): ARF4, CALU, CANX, CLIC4, COQ6, HLA-A, HSPA5, KRT7, KRT9, LRP1, NUAK1, PKLR, RCN3, TTN, TUBB6
